Gene lists read by software from the paper's tables and supplementary files (Rummagene). Names were converted to human gene symbols, whatever the organism studied; row order is not kept.

Genes (23): EDN3, MITF, KRT14, LBH, TP63, TP53INP2, NOTCH1, CCND2, MMP7, GADD45A, DKK1, MYC, JAG2, LCE5A, TWIST1, AXIN2, BAX, TP53INP1, DST, CLDN1, KRT5, COL7A1, JAG1
Column: kccy-15-05-1148837.nxml--Experiment

Paper: PMC4845946
